Gene lists read by software from the paper's tables and supplementary files (Rummagene). Names were converted to human gene symbols, whatever the organism studied; row order is not kept.

Genes (8): F3 F8 F7 F2 F10 F9 ATP5PF ELSPBP1
Column: sj-pdf-1-dhj-10.1177_20552076261480890.pdf-2-E24; sj-pdf-1-dhj-10.1177_20552076261480890.pdf-2-New_entry

Genes (6): F9 F2 F10 ATP5PF F7 F8
Column: sj-pdf-1-dhj-10.1177_20552076261480890.pdf-4-E13; sj-pdf-1-dhj-10.1177_20552076261480890.pdf-7-E13

Paper: PMC13500960
